Paper: PMC9634774
Gene lists read by software from the paper's tables and supplementary files (Rummagene). Names were converted to human gene symbols, whatever the organism studied; row order is not kept.

Column: JCTH-10-1138-s003.docx-0-Primer
Caption: 2−ΔΔCT method with β-actin as the housekeeping gene. The primer sequences are shown in **Supplementary Table 2**  Primer sequences used in qPCR  Click here for additional data file
Genes (5): IL17RA, IL6, FOXO1, IL10, IL17A
